Paper: PMC5467777
Gene lists read by software from the paper's tables and supplementary files (Rummagene). Names were converted to human gene symbols, whatever the organism studied; row order is not kept.

Column: ijo-51-01-0223.nxml--Gene_name
Caption: P-values included NOTCH3, JAG1, CKS2, HIF1A, CDK6, MYC, CD24, AMACR, MMP26 and SPP1 genes (**Table IV**)  Genes with differential gene expression analyzed by qPCRMicroarrayCKS2NOTCH3HIF1ACDK6JAG1NEU1aADCY4aMYCCD24AMACRMMPP26SPP1
Genes (81): ACE ADCY4 AGRN AKR1B1 ALOX12 ANKS1A AOPEP ATP1A1 BAHCC1 CD200 CD9 CDH23 CFAP46 CFL2 CNN3 CNTN1 COL9A2 CORIN CRABP2 CRACR2B CYBA CYP26C1 CYTH1 DLGAP1 DTHD1 ECHDC3 EPS8L2 EYA4 FAM228A FGF11 FGF2 FJX1 FMN1 FZD2 HAAO HS3ST3A1 HS6ST1 INSC LIME1 LRRC8C LTBP4 LZTS2 MTMR7 NBEAL2 NEU1 NFATC4 NINL OSBPL5 PARD6G PDXK RAB34 RAPGEFL1 RBM28 RGMA RUNX2 SEMA5A SEZ6 SFRP5 SFXN5 SHISA2 SLC7A3 SMARCA1 SOBP SOSTDC1 SPECC1 SPON1 SRCIN1 SSBP4 SSTR4 TAMALIN TBCD TET2 THAP4 TPM2 TPM4 TRIL TRPC1 TRPS1 WNT7B ZAR1 ZHX1

Column: ijo-51-01-0223.nxml--Gene_symbol
Genes (9): AMACR CD24 CDK6 CKS2 HIF1A JAG1 MYC NOTCH3 SPP1
